Paper: PMC2908582
Source: Rummagene, which extracts columns of genes from supplementary tables. Genes are given as human symbols even where the study used another organism, and not in the table's order.

Column: 1476-4598-9-185.nxml--Gene_Name
Caption: the Materials and Methods' section, which combines the discriminatory power of the l1 - l**2**  NB-hypo genesAK3L1ALDOCANGPTL4ANKRD37BHLHB2BNIP3BNIP3LBTG1DDIT4E2IG5EGLN1EGLN3FUT11IGF1RIGFBP3JMJD1AMAPTMTP18MXI1NDRG1P4HA2PDK1PFKFB4PGK1PGM1PLOD1SLC2A3TNIP1TPI1TXNIPVEGFZNF395
Genes (31): MAPT MTFP1 PGM1 MXI1 TXNIP DDIT4 ANGPTL4 SLC2A3 EGLN3 BTG1 P4HA2 FAM162A PFKFB4 TNIP1 BHLHE40 IGFBP3 PGK1 BNIP3 KDM3A ZNF395 ALDOC EGLN1 IGF1R VEGFA TPI1 PDK1 PLOD1 NDRG1 BNIP3L POFUT4 ANKRD37
